Paper: PMC3970021
Source: Rummagene, which extracts columns of genes from supplementary tables. Genes are given as human symbols even where the study used another organism, and not in the table's order.

Column: fimmu-05-00119.nxml--TLR_adaptor_protein
Caption: of the TLRs in the pathogenesis of autoimmune-mediated diabetes, also referred to as type **1**  TLR-related studies in the field of T1DTLR2TLR2, 3, 4, 7TLR3TLR4TLR7TLR9MyD88
Genes (5): TLR2, TLR3, TLR4, TLR7, TLR9
